Source: Rummagene, which extracts columns of genes from supplementary tables. Genes are given as human symbols even where the study used another organism, and not in the table's order.

Genes (18): GLRX5, GPX2, SOD2, TXN2, ACTB, GPX7, GSR, GLRX3, CAT, GPX6, SOD3, GPX3, SOD1, PRDX6, TXN, GAPDH, PRDX4, PIM1
Column: oncotarget-08-41876-s002.docx-0-Gene_Symbol
Caption: included the two STAT5-regulated genes: PIM1 and CISH as positive controls in these assays (**Supplementary Table S1**)

Paper: PMC5522035
